Paper: PMC12527196
Source: Rummagene, which extracts columns of genes from supplementary tables. Genes are given as human symbols even where the study used another organism, and not in the table's order.

Column: pgen.1011734.s004.xlsx-List_of_146_CG_genes-Unnamed_1; pgen.1011734.s004.xlsx-List_of_146_CG_genes-Unnamed_2
Genes (117): BRDT, C1orf94, CBY2, CDRT15, CENPVL1, CENPVL2, CHCT1, COX7B2, CSTL1, CT45A1, CT45A10, CT45A3, CT45A5, CT45A6, CT45A7, CT45A8, CT45A9, CT47A1, CT47A11, CT47A12, CT55, CTAG1A, CTAG1B, CTAG2, CTCFL, CXorf49, CXorf49B, CXorf51B, DCAF4L2, DCAF8L2, DDX53, DMRT1, DPPA2, ESX1, FAM217A, FMR1NB, FTHL17, GAGE1, GAGE12E, GAGE13, GAGE2A, GARIN2, GFY, GOLGA6L7, LIN28A, MAGEA1, MAGEA10, MAGEA11, MAGEA12, MAGEA2, MAGEA3, MAGEA4, MAGEA6, MAGEA8, MAGEA9, MAGEA9B, MAGEB1, MAGEB16, MAGEB2, MAGEB6, MAGEC1, MAGEC2, MAJIN, MEIOB, NLRP4, NXF2, PAGE1, PAGE2, PAGE5, PASD1, POTEC, POTEF, PPP4R3C, PRDM7, PRDM9, RAD21L1, RBM46, RBMY1A1, RBMY1B, RBMY1E, RFPL4B, RNF17, SAGE1, SPANXB1, SPANXC, SPANXD, SPATA31C2, SSX1, SSX2, SSX2B, SSX5, SUN3, SYCP1, TEX13C, TEX48, TGIF2LX, TRIML2, TSPY1, TSPY2, TSPY3, TSPY4, TSPY9, TUBA3C, VCX, VCX2, VCX3A, VCX3B, VCY, VCY1B, WDR64, XAGE1A, XAGE1B, XAGE5, ZC3H11B, ZNF722, ZNF723, ZNF729

Column: pgen.1011734.s005.xlsx-List_of_134_CG-Preferential_gen-Unnamed_1
Genes (98): AKAP14, AKNAD1, ANKRD7, AXDND1, C12orf42, C20orf141, CATSPERT, CCDC169, CCDC196, CCIN, CCNB3, CEP295NL, CFAP92, CHRNB4, CPA5, CRISP2, CT83, DCAF4L1, DEUP1, DKKL1, DNAJC5B, DNAJC5G, DPEP3, EFCAB8, ERVW-1, FAM81B, FBXO39, FBXW10, FSIP2, GAGE12B, GAGE12C, GAGE12F, GAGE12H, GAGE12J, GAPDHS, GARIN1B, GBX1, GDPD4, GGTLC2, GSG1, GTSF1, GTSF1L, HORMAD1, IGLL1, KCTD19, LDHC, LEMD1, LRRC18, LRRC36, LRRC71, LRRIQ3, MAEL, MARCHF10, MEIOC, NAA11, OOEP, PABPC3, PAGE2B, PGBDF, PNLDC1, PPEF1, PRAME, PSMA8, RNF148, ROPN1, ROPN1B, RPL10L, SAXO5, SLC2A14, SOFU1, SOHLH2, SPACA3, SPATA17, SPATA22, SPATA4, SPATA46, SPATC1, SPMAP2, SPMIP3, STK31, SYCP3, SYNGR4, TAF7L, TDRD12, TEKT5, TEX101, TEX14, TEX19, TKTL1, TMEM210, TMEM270, TTC16, TTC29, TTLL10, TUBA3E, TUBB8B, ZNF560, ZPBP2

Column: pgen.1011734.s005.xlsx-List_of_134_CG-Preferential_gen-Unnamed_2
Genes (98): AKAP14, AKNAD1, ANKRD7, AXDND1, C12orf42, C20orf141, CATSPERT, CCDC169, CCDC196, CCIN, CCNB3, CEP295NL, CFAP92, CHRNB4, CPA5, CRISP2, CT83, DCAF4L1, DEUP1, DKKL1, DNAJC5B, DNAJC5G, DPEP3, EFCAB8, ERVW-1, FAM81B, FBXO39, FBXW10, FSIP2, GAGE12C, GAGE12F, GAGE12H, GAGE12J, GAGE2E, GAPDHS, GARIN1B, GBX1, GDPD4, GGTLC2, GSG1, GTSF1, GTSF1L, HORMAD1, IGLL1, KCTD19, LDHC, LEMD1, LRRC18, LRRC36, LRRC71, LRRIQ3, MAEL, MARCHF10, MEIOC, NAA11, OOEP, PABPC3, PAGE2B, PGBDF, PNLDC1, PPEF1, PRAME, PSMA8, RNF148, ROPN1, ROPN1B, RPL10L, SAXO5, SLC2A14, SOFU1, SOHLH2, SPACA3, SPATA17, SPATA22, SPATA4, SPATA46, SPATC1, SPMAP2, SPMIP3, STK31, SYCP3, SYNGR4, TAF7L, TDRD12, TEKT5, TEX101, TEX14, TEX19, TKTL1, TMEM210, TMEM270, TTC16, TTC29, TTLL10, TUBA3E, TUBB8B, ZNF560, ZPBP2
